Paper: PMC8506215
Source: Rummagene, which extracts columns of genes from supplementary tables. Genes are given as human symbols even where the study used another organism, and not in the table's order.

Column: fimmu-12-732549.nxml--Gene
Caption: However, T cells exhibited more upregulation and downregulation in gene expression than mDCs ( **Table 5**)  Upregulated and downregulated genes upon priming WJ-MSCs with TNF-α and IFN-γ and cultured with activated T cellsTGFB1IL10IL6IDO1FOXP3PTGS1ENTPD1NT5EPTGES2IFNGTNFAIL17A1L2
Genes (13): TGFB1 PTGS1 IFNG ENTPD1 IL17A NT5E IDO1 PTGES2 IL10 IL6 TNF IL2 FOXP3

Column: fimmu-12-732549.nxml--Gene_symbol
Genes (12): IL10 ENTPD1 NT5E IDO1 PTGS1 IFNG IL17A PTGES2 TNF TGFB1 IL6 FOXP3
